Gene lists read by software from the paper's tables and supplementary files (Rummagene). Names were converted to human gene symbols, whatever the organism studied; row order is not kept.

Genes (2400): FLNA, LSM6, EPM2AIP1, C11orf98, STMP1, UROS, PCYT2, BCAT2, RBMS1, RECQL4, MRPL3, IFITM3, ALYREF, CAT, TYMP, MELTF, TLE3, RPL41, RTN3, FBXW4, SRSF4, PITHD1, DDX17, STARD10, HLA-C, BPNT2, FBXW5, ZNF574, ISOC1, NNMT, FASTK, TAGLN2, RIDA, CGREF1, MTHFD1, PGBD5, CRIP1, NES, CBY1, NEMF, ELP2, NHP2, DDAH2, MRPL14, SKIC8, EFR3A, MAGEA3, IER2, HMGN3, IFNGR1, TCTN1, UBXN2B, INF2, IST1, CTSB, R3HDM1, JUNB, DCUN1D5, GRAMD1A, PNISR, TENT5A, GADD45B, YIPF4, NME2, BRMS1, RRP7A, WBP2, GABARAP, IFI27, COPB1, TK1, SMARCC2, CD55, PIGS, TUBA4A, MT-ND1, SUMF2, RCAN1, PSMC5, CYB5R1, TES, NT5C, DDX50, USO1, DEPP1, GPBP1, BAG1, WASHC5, DHRS3, TECR, CCT5, CCN2, SURF1, KMT2C, SSBP2, A2M, CHD1, BGN, FTSJ1, BRAT1, H2AC17, TXNDC9, ABCA3, ARRDC1, CST3, GGCT, PRMT1, GATA3, SRSF2, CDKN1A, ARPC4, LDLR, NHERF1, CIAPIN1, MZT1, PTK2, COA3, PSMB3, CAPZA2, ZNF232, NCAPD2, H1-2, TMEM79, SEPHS1, ANPEP, ADNP, METTL23, DUT, PLEKHJ1, CALM2, CORO1B, TTC17, MLF1, FXYD5, RPL36AL, PHGDH, KRT17, KRT23, PTOV1, SORT1, MIEN1, MRPL4, PGD, CYTH2, RAD23B, YPEL3, SLC61A1, SLC35A4, ANXA4, ILF2, SNX2, DMAC1, NFE2L2, AAGAB, YDJC, EIF4E, HDHD3, NARS1, CBR1, ZFP36, ANLN, OXA1L, YWHAQ, TOB1, CTBP1, PDLIM7, IFT20, CD74, TPRA1, CS, SFPQ, TNFSF13B, AIG1, TJP3, NKTR, SF3B1, CNDP2, NDUFA1, BEX4, IRF2BP2, GNAI3, SSB, SPCS1, CCNG1, CHLSN, CAVIN3, COPB2, SNRPG, MTCH1, CREB3, CASP2, TSPAN1, GGH, RHOA, FHL2, PPID, ATP5PB, RNF34, NDUFAF6, SCAND1, HACL2, PPIF, DAZAP2, SLC12A2, ATAD2, UBE2E1, FXYD3, TXNDC17, DCTN6, YIF1B, NME3, RPS23, ANAPC10, ST6GALNAC4, CDKN2B, NDUFB11, EIF3D, LSG1, RPS12, SUN1, SLC25A5, GPX4, SMIM22, TMEM35B, ALDH9A1, E4F1, COASY, ZHX1, SERTAD1, CCDC80, SQLE, MAP2K3, RPS26, RITA1, CNIH4, DYNLT1, TMBIM4, EGR1, PDLIM2, NUDC, ATP5MC1, IDI1, PNRC1, PDRG1, COA4, MGST1, RBP1, GNB1, CLDN10, RPL21, MAGT1, UBE2M, PRPF31, HLA-E, ST13, PLD3, ZNF706, GTF3C2, PCYOX1, NRP2, SLC7A5, SRP14, ZHX3, TRIR, GPAA1, RHOV, RPF2, NR4A1, BCL2A1, PTX3, CTF1, PRRC1, MRPL47, CCT2, SRSF3, BHLHE40, TMEM54, SLC3A2, HNRNPU, ACTR3, PCLAF, CNN3, TGM2, ITM2B, GTF3A, ECHS1, RAB2A, NHERF2, AKR7A3, GNL2, ZNF146, FAM204A, PCMTD1, TXNRD1, GNG5, COMMD5, HSPE1, MTCH2, TM2D3, DGUOK, TBCC, ANAPC11, S100A11, ATP5MK, RARRES1, UBA52, C1orf198, UXT, MT-CO1, ELAPOR1, TMEM18, LSR, FBL, EIF3B, CD9, BTG2, REX1BD, DNAJA4, ARID4B, WDR1, EIF2B3, ACAT2, RIC8A, FUS, TRAM1, LLGL2, SECISBP2, PSAP, FBXO2, CDC42EP3, IGSF8, ATF3, KLK7, EBP, CHMP1A, PRCP, MYBL1, TPM1, RHPN1, SAA1, SPAG16, NDUFA10, ADRM1, NOA1, APRT, ST14, PTGFRN, RPS28, MIA3, COMT, SNU13, DNAJA2, NR1H2, NXT1, COMMD4, TMEM258, RPS4X, RBM8A, RALY, PYGL, PRR7, PSMB1, RPLP2, CMTM7, AZGP1, HARS1, ECH1, S100A6, CALML5, TWF2, CHCHD2, NFKBIA, HCFC1R1, MYADM, MZT2B, POR, IGF2, MORF4L2, HMGA1, RHOB, PMVK, PSMD10, TCEAL4, NECTIN2, ACOX2, CXCL1, ASS1, ARF3, NUDT5, PRDX4, GRB2, TM2D1, PTBP1, PSME1, UBQLN1, APEH, BCAP31, CDC42EP4, NDUFS8, CRB3, SPPL2A, AFF4, ECI1, DERL1, CANX, MRPS30, FMR1NB, LAP3, KRT18, MTX2, RCN2, UBE2G1, PEBP1, SLC38A1, LY6D, NXF1, CRAT, PMPCA, CSRP1, AP1M2, RNF168, FN1, NPM1, HK1, GSTP1, TXN, ATG101, RBBP4, TMEM161A, PDS5A, ASH1L, NT5DC3, SLC39A7, ERGIC2, HMOX2, PYCR1, UQCRFS1, RPL39L, CRIP2, SEC61G, PCF11, G3BP1, BLCAP, BARD1, CYB5R3, NPDC1, NDUFAB1, HNRNPR, TRIB1, RRS1, DNAJC3, ANAPC5, UNG, RPL27A, DIAPH1, RNF114, ARF4, ITM2C, PDE7A, PDCD5, CUL1, ALDH7A1, CCNB3, ANKRD37, COLGALT1, CD14, TRIB3, NDUFS6, PDLIM5, SNRNP35, TUBB4B, CERS5, VBP1, LSM3, UNC119, RAB11FIP1, CNOT2, RAB10, EMC2, BAZ1A, BCS1L, PADI2, SETD5, GGA2, UFC1, PPIAL4A, SUMO1, SPTSSA, RAB22A, P4HB, NSRP1, CIZ1, TXLNA, NANS, COPG1, VPS13B, ERV3-1, SLC25A4, ZWINT, GABRG2, TRPS1, MCM7, IQGAP1, UAP1, MTSS1, HNRNPA3, B3GAT3, ATG12, RPS19BP1, MRPL57, TMEM208, CD81, MRPL55, PTDSS1, ACOT2, ARFGEF2, EIF4H, LSM7, S100B, COX8A, HMGB2, PIGT, COMP, SCGB1D2, PCCB, H3-3B, BOLA3, HEXB, CTSV, DDX56, SELENOH, MMP7, PPP1R35, CDC42SE1, COL2A1, WDR72, FZD3, ATIC, PDAP1, FBP1, GSTO2, STOM, CARS2, SUMO2, UBL7, SCYL1, TNFRSF1A, REEP5, CTNNB1, RUSC1, OCIAD1, PEG10, SLCO1A2, BNIP1, BANF1, DDX39A, MUCL1, ERGIC1, HNRNPDL, BLVRB, FKBP1A, POLR1E, SCD, GPR108, KARS1, TMEM9, SNAP29, SEPHS2, PHYKPL, GIGYF2, HAPLN1, SARAF, FOXO3, CPSF1, GSN, PDCD6IP, SCGB2A2, HNRNPC, PRPS2, RNF13, OXR1, SLC22A17, PUSL1, BCL7B, TXNL1, SURF4, SNRPB, NFX1, CCDC88A, UQCRC1, CISD1, FOSB, ATG3, KLF10, HSPA4L, CDKAL1, SLC9D1, CSNK1A1, PSMB8, ARID1A, NDRG1, NDUFV3, GAA, WASHC3, MSH2, PSMA3, ANXA5, RNF149, CITED4, NIT2, RPL7, RBP7, NOSIP, RTF2, P4HTM, IDE, TLCD1, COQ2, RANGAP1, KLF4, CNN2, RAB13, HADH, HSPA2, USP39, DHX9, UBE2D3, EHF, EIF3CL, ANTKMT, ARL2, PTPA, HMGB1, DCTN5, RRP36, RND3, USP11, MRPL32, KPNA2, HLA-DRB1, UNC45A, MYG1, NOP53, PLD2, PEX13, CHRAC1, SLC5A3, FRZB, COPS4, POLD2, PCNA, TMCO1, PRKAG1, MPST, EIF4G1, OSER1, SPRING1, NEDD9, SERINC1, MT-ND6, PIM3, NONO, GNPAT, MMAB, MRPS18B, PAIP1, CLDN3, ALDOA, DGLUCY, PTGES2, ANGPT1, APH1A, NR2F6, ERLEC1, KRT7, FNIP1, ANKRD12, CYP24A1, TBL2, PAICS, ATP6V0E2, B4GALT1, C14orf119, SNAI2, CCNI, MICOS13, CHMP5, SF3B5, WTAP, AGPAT2, RRAS, SDHB, EHMT1, ABT1, ATXN7L3B, LRRC26, DCTPP1, NUDT2, SNRPN, TNFSF10, TM4SF1, PLEKHB2, PARK7, HMGN1, SERPINF1, ETFB, LAPTM4A, RNPEP, CPNE1, TSPYL2, LRRC59, COXFA4, PFDN2, KMT2E, SEC63, SERPINB5, ISYNA1, MIDEAS, SLC25A39, NFU1, PLK2, SPDEF, RBM25, MT1G, PTGES, MFGE8, ARHGAP1, PIR, AP3S1, XRN2, SYPL1, EIF4EBP1, RPAIN, OSGEP, ESD, HOMER1, LMNA, BRI3, LDOC1, THBS1, LAS1L, RTKN, ACAN, NSMCE2, DYNLRB1, EBAG9, TYW3, PHLDA1, TMEM33, PPP5C, RHOG, BAD, ATG4B, LXN, EMP2, SDHC, SFRP1, EIF3K, NFIC, LPIN3, UBE2V2, NUPR1, STIP1, CHPF, TTYH1, NBN, PRNP, CDK5, RNF10, ZNF7, UBE2D2, PTPN2, PTBP3, COL1A2, ATP6V0E1, POLE3, SLBP, PRMT2, HNRNPD, TRIP11, CFD, TIMM13, CBR3, EGFL7, ATP5F1E, PQBP1, ACTN1, CUL3, RPS27, HAT1, MCM4, SMARCC1, NELFCD, RPS15A, SH3BGRL3, PROCR, DEGS1, GALNT6, PKIG, SOX11, TMT1A, GLIPR2, SIVA1, IK, PRPF3, MSANTD3, IL17RC, ULBP3, DAD1, GART, MACROH2A1, HNRNPA1, PAFAH1B2, SCGB3A1, HSPA4, COX6B1, FGFR4, BTF3, ATP6AP1, DARS1, CMPK1, INAFM1, CALM1, DNPH1, PAXX, PGK1, HMGN4, NPC2, APOD, RPL8, YTHDF2, FCGRT, MAPK12, CALB2, INSIG1, DMKN, UCHL3, NAMPT, NSMCE1, RAF1, ARL6IP1, VDAC1, NTHL1, MCM5, CHD7, SAP18, MICOS10, LRRC14, CYREN, HMGCS1, RPS14, APP, POLR2F, NUDCD2, SLC39A6, STX8, COPS3, ARSB, NDUFC1, GET3, AHCY, CDCA4, EPCAM, PPIA, TFAP2C, PPP1R2, CCT7, TSC22D3, CCDC25, NINJ1, IMP3, GOT1, PUM1, ACAA1, E2F4, VCL, RASSF3, EIF4A3, TMEM222, SLIRP, COX14, RCN3, RERG, CLPP, ARLN, CRISPLD1, CLU, TMEM120A, ZNF292, ARHGEF12, SLK, CAMP, EPHB2, GPAT4, COX7A1, BOP1, RB1CC1, TUFM, IDH3G, SNX5, PRKDC, DARS2, CDC42EP1, TUBG1, IARS1, TPGS2, NABP2, SOD2, YIPF3, MTF2, ATP5PO, NDUFB7, CREB3L4, PACS2, SCAF11, IDH1, HES4, AUP1, RNF139, TMEM165, FGFR1, LRRFIP2, SYNCRIP, RNF26, LGALS1, TPM3, FMOD, GUK1, ATP5MF, RAB5IF, AHNAK, PSMA6, BCLAF1, RAB7A, HOMER3, BTG1, SLC25A1, SLC35H1, DCTN2, ALG5, WWP2, CIRBP, TERF2IP, RPL3, OGFOD3, ARL8B, LARP4, JMJD6, MARK3, PSMG2, FLOT2, PMPCB, RPL7A, YPEL5, LEMD1, PSMC4, ZNF428, DDRGK1, EPHB3, RPS21, SSU72, UBB, DNAJB9, MSLN, PNP, DCAF7, TPD52, MRPS14, C1GALT1C1, MRPL37, WDR43, RUVBL2, DHCR7, BPNT1, COL11A2, LAPTM4B, IRF3, DHRS7B, NIPAL3, TCERG1, MGAT1, SCP2, DCAF13, MAPRE1, COMMD9, EEF1B2, IDH2, STK3, EIF2S3, TRPM4, PPP4R3B, TRIP6, PLA2G15, CHMP2B, GJA1, CDK4, LALBA, CNP, NAPA, GIPC1, COX7B2, RHOT2, ESRP2, UBE2W, PRSS8, POLR1F, GAMT, CHMP2A, CDC26, MORC2, SNORC, SSPN, RUVBL1, POMP, HDAC2, MAP1LC3B, ACTR2, PDSS1, TNNI2, RPS27A, SGK1, MRPL22, POLR2L, FAM133A, G6PC3, SND1, FAM107A, CYC1, CHPT1, LPP, ELN, DPYSL2, GNAS, ZNF121, STAP2, C1RL, ZNF581, TCP1, FOS, ARF1, RPS9, FAM110A, TARBP1, VTA1, NDUFC2, ASH2L, GOLGA4, SREBF1, APOL2, KRT5, GSS, P3H4, CISD3, CENPX, OCIAD2, TCIRG1, TIMP3, DOHH, RHOBTB3, PTRH2, S100A13, MT-CO2, SOCS3, GSDMD, MRPL39, KLK10, ST6GALNAC2, HACD4, ECHDC2, BST2, GNGT1, RPL35, YTHDF3, SAR1B, HMG20B, AHSA1, CLK1, NADK2, EBPL, DLD, TATDN1, FAM32A, MRPL40, PLAU, PFKL, RAMP1, VAMP8, MAGOH, SH3BGRL, AKT1, CDC37, GABARAPL2, REST, LONP2, ZYX, RAP2B, PPFIA1, INSL6, LSM10, IMPA2, RFX5, UQCRH, VAPA, FKBP9, MUC1, TANK, EIF3M, PKIB, GLUL, GOLGA7, FASN, PPP4C, CEP104, FSTL3, MED10, CLNS1A, JUN, VRK3, BZW1, ERGIC3, ABCE1, RPL30, ARFIP2, UNC50, CAPZA1, AMZ2, TOX4, AURKAIP1, PFDN5, CTNND1, LMF2, CCDC34, F12, ARMC1, IL32, COMMD7, MCCC2, EFEMP1, PIGC, GORASP2, UBE2E3, SSR3, SYNE2, BCL3, KDELR3, HDAC3, CAP1, ECRG4, TMA7, CISD2, BCKDK, ERRFI1, RPS17, SPOP, MRPS34, NMRAL1, MEAF6, KRTCAP3, ELOF1, ERP29, SSR1, RGS2, KIF22, CDR2L, PDXK, RAB11FIP4, GOLGA2, RPS25, MRPL13, SAP30L, FAM219B, PPP6R3, RAB3D, N4BP2L1, MIA, TOMM34, COG2, FBXO7, ATP5F1B, DDB1, PSCA, KDM5B, SUCLA2, CDK2AP1, URI1, EVL, CRLF1, CCDC85B, TM4SF18, SNRNP70, ISG20, SENP5, RPL5, SMIM14, NDUFS3, LTBP4, TVP23B, SHKBP1, MT-CYB, STAU1, HIGD1A, TNIK, MAP4K5, TBCB, ADAMTS1, ARF6, CNPY2, CXADR, PLPBP, PRSS33, GUSB, ENO1, TAF7, STAT1, NUDT14, GRWD1, YWHAZ, PMAIP1, FAM53C, SEC22B, MOXD1, PKMYT1, USP8, LAMTOR3, CERS2, SUGP2, CCT4, MTMR14, UQCR11, RNASE1, MAGED2, PSMA4, DCAF10, TM9SF3, MT-ND2, HSPB1, ACTL6A, CHD2, RHBDD2, SORBS2, SON, TFG, CAPG, GLUD1, TMEM14B, MLF2, MPZL2, SHARPIN, TMED3, PPP1R1B, BBX, SYNE1, POLR3H, ADD1, ERAL1, EPB41L2, SMG9, TGIF1, CTSZ, C1orf74, SNAPIN, FTH1, PDCL3, MRFAP1, MRPL18, CA2, ALG1, ATP1A1, RPN2, EIF2B1, IFNAR1, RARG, NIPSNAP1, SPHK1, COMMD6, POLR3C, GRSF1, PPP1R15A, ATP5MG, H4C3, MDFI, EFHD1, CCT8, ADM, CEBPD, NEDD8, ABI2, NIFK, RPL26, HSPD1, PPHLN1, IGFBP7, RSL24D1, RBP5, NOB1, B4GALT3, NARF, RBM42, MAF1, GANAB, RNF20, PPP1R14B, DHX16, SMPDL3B, MIMS2, THOC6, CHTOP, DST, NFKBIZ, FARSB, RPL6, SFXN1, PRDX2, AP1G2, RAB31, RASSF1, KIFBP, MAGEF1, LOX, HID1, PSMD4, TUBB2A, APEX1, CCDC167, PRELP, PNRC2, GPX8, IER5, PYURF, SLC16A3, MIIP, PPP1CB, HSD17B8, IFI6, PTCD3, TRPM2, NCOR2, UBE2H, ANXA9, SGTA, COXFA4L3, LMAN2, GPC3, ARGLU1, PWP1, CSNK2A1, RELL1, NSL1, FAAP24, NDUFS2, SDCBP, INTS1, MAVS, LY6K, USP24, AKAP9, IMPDH1, TRMT112, EPC1, APMAP, NAP1L4, SLC25A29, GRN, RHOD, ARPC1B, GSTM3, MIF, FBLN5, WASL, PRDX3, TAP1, DNAJC21, SLC38A10, JKAMP, HNRNPH2, USE1, XRCC1, PGS1, MRPL23, UQCC3, YWHAG, PSMD1, U2SURP, POP4, CSTF1, PUF60, TOP1MT, SOD1, YIPF2, SNCA, TMEM183A, TEX10, SELENOF, TMBIM6, VDAC3, TIMP1, CNPY3, C1GALT1, FABP7, FNTA, RPS13, ZFP36L2, ARPC1A, NSUN5, PSMC2, TNNT1, PIK3R3, MARCHF6, ABL2, TCEA1, RHEB, RPS7, FLAD1, NUMA1, ATP6V1H, NAGPA, CEBPB, FUBP1, CCND3, PURA, SHISA5, CUTA, CLEC7A, EIF2A, ATP5PF, TACO1, ZMYND19, ATP1B3, CYCS, SSR2, PSMB6, ZMYND8, ZG16B, RAE1, SF3B4, WSB1, GALK1, PSMD6, KNSTRN, HIGD2A, BID, FAM234B, NDUFA12, CLDN4, RPA3, RAD21, LTA4H, CIB1, EZH2, AGFG1, ARPC2, PTPRF, RSRC2, CYBRD1, ACTL8, CAV2, IL4R, ACO2, MED15, SHC1, DNAJC4, PPIE, BAIAP2, ILRUN, DNAJB11, TYMS, MT1E, UBE2T, NOP16, BAZ1B, CD2BP2, ATRAID, IVD, DTNB, ETNK1, SDC2, TMF1, PRPF38A, MUC2, GCDH, S100P, SOX10, IARS2, TXNIP, DBN1, SAYSD1, SPAG7, C6orf62, PGP, TSLIG1, YARS1, FEN1, H3-5, CACUL1, RPS3A, SLPI, NAXE, ZFP36L1, ASPH, TOB2, CTNNA1, DCXR, PDIA3, GID8, CCNL1, RAB11B, RPL4, COPS8, MAPK13, PCMT1, ALDH2, SRP54, CFAP97, SGCE, JAK1, DNAJB1, TONSL, ZNF217, RPS24, SEM1, CXCL3, TMEM109, HPCAL1, COX7A2, SLC33A2, SPOCK1, GTF2H5, PTMS, SPG21, TFF1, ZNF296, CCN1, PNKD, RMND1, KCNMB4, ISCA2, C12orf57, SBSPON, OAT, HDLBP, ARF5, CHCHD7, DYNC1H1, TMSB10, ALG2, HLA-DMA, ARFGAP1, CRYZ, MYLIP, RPSA, GADD45GIP1, DEDD2, SUPT16H, SLC25A37, VCP, DDX23, SRD5A3, RPA2, SRSF8, NF2, H2BC21, MDH2, PCID2, TAF2, BTG3, TNPO1, RPN1, HIBADH, TUBA1A, SPON2, PSMD8, SNX3, RPS15, STMN1, SPIDR, RAD23A, ARPC3, MAFB, PNKP, ZC3HAV1, CERS6, RPS8, STXBP2, HADHB, CDK9, SOX9, NUBP1, P4HA1, TM2D2, TSEN34, AKAP8L, FDCSP, PDCD4, PLRG1, RRP1B, PGRMC1, GCAT, RBMX, S100A7, ATP6V0D1, RPL18A, ZPR1, WFDC2, RPUSD3, PTGR1, RPS3, SLC25A11, GLTP, SMS, UQCR10, GFUS, TSPAN6, FOXRED1, HSPA5, DYNLT3, H4C8, AGR3, OST4, DAP3, MLPH, SLC1A5, CXCL14, PSMG3, SRP72, CXXC5, PCOLCE, TMED4, SAA2, CHCHD3, RNF19A, MRPL20, VPS26A, SCNN1B, SRSF6, PTRHD1, ANP32B, SDR16C5, TM9SF2, CTSD, PSMB9, R3HDM2, PDHB, MUC5B, UHMK1, TRNT1, MUTYH, NQO1, JPT1, CHMP3, GTSF1, IRX5, MRPL24, CPQ, CHMP1B, STAT5A, CD164, SCRG1, EMC7, CTAG2, KRT19, HDAC8, MRPS21, PLIN3, CALD1, DPP7, RSRP1, ARRDC3, TMED2, HLA-F, NUCB2, S100A4, CHI3L1, CRBN, EFNA1, CDC34, MED29, TMEM230, ACTA2, PLPP5, MRPS17, SULF2, TSPYL1, HNRNPF, RETREG1, STYXL1, FBXO32, STK25, TUSC1, KIF5B, VMP1, CPSF6, GOLGA3, SDF4, WDR77, IL27RA, WDR54, NAXD, PLXDC2, H2BC5, MOB1A, FAM222B, NADSYN1, HM13, SERINC3, HNRNPA2B1, FLNB, NAA38, FAM162A, ADIPOR1, EPPK1, BUD23, TBL3, RRP1, DMAC2, STRBP, GRPEL1, HSD17B1, SRSF9, MTHFD2, KLF6, ARMC6, PSMD14, RTN4, CELF1, POLR2I, PSMC3, REEP6, POLR2J, ADAM19, NSD3, DPH2, WEE1, HEXA, HOOK3, LYPLA2, UCP2, NCOA4, GPT2, ESYT2, PRRC2B, DDIT4, NR4A2, SMPD4, CSNK1D, YIPF6, PHB1, RNF181, STRN3, CBFB, KRT8, TBC1D7, PCNP, RPS6, CLTC, CCL5, EMP1, HACD3, SBNO1, DGCR6L, GPX1, EEF1E1, SELENOT, COQ4, SSRP1, POLR2K, PLBD1, ITFG1, EXOSC4, NUP62, COMMD1, UBA6, PLEC, C1R, H2BC12, RNPS1, DYNC2I2, COX6A1, KDELR1, PPP2R1A, INTS11, EEF1D, SQSTM1, ATPAF2, B2M, ANKRD30A, TFDP1, TTC22, LDHA, CDV3, MRPL21, TKFC, RAB1B, HLA-A, ELANE, IFT43, SORBS1, ING4, EIF4B, RPS18, ESR1, STX4, TSC22D1, COA6, ATP6AP2, PSAT1, TSPAN3, MRPS2, ADK, LSM1, UBN1, RPS16, ERLIN2, IDH3B, SEPTIN9, ISG20L2, SRRM2, EMC4, GPT, TRUB2, DUSP1, STT3B, ATP6V1C1, SELENOK, PSMF1, TMX2, TMSB4X, VCX3A, GET1, MAT2A, ANKRD11, LCN2, ECI2, HSF1, PRDX1, SYNGR2, IWS1, CLPTM1, PON2, QPCT, TMEM141, DRG1, CNIH1, TSN, ZNF24, SPR, HNRNPA0, SLC52A2, CYBC1, PSPC1, TCTA, PCBP2, CAPS, S100A10, CCAR1, ARHGDIA, BASP1, HAX1, LHPP, KLF2, ZDHHC12, LAMTOR2, SUMF1, B3GNT7, UBAC1, TPM2, HILPDA, RNH1, ZNF800, POLR2B, MAPK1IP1L, UBXN1, WARS1, DDOST, USP7, SNRNP25, STRAP, MYC, DDX49, CYP27A1, SERPINI1, MTPN, MLST8, MTHFS, BUB3, FDPS, EIF2D, RPS6KA3, HERPUD1, GCSH, TSPAN4, MRPS24, TARDBP, H2AC6, KAT7, SDHD, BAMBI, TNFRSF12A, PSMA7, SDC4, MAP3K4, FAU, ICA1, EIF4G2, PGAM1, FLYWCH2, ROPN1, ARPC5L, PSMD3, COXFA4L2, HRAS, ID2, SCAMP2, ADH5, TOMM5, SLC5A1, GTF3C5, ANKRD54, CSDE1, UBE2S, TSSC4, EAF1, RPL10A, CCNC, ARMCX3, MYDGF, SNRPD2, GLRX2, CRACR2B, SAE1, KLHDC3, ATP6V1G1, ALG3, SSX1, NDUFS1, SLC41A3, CPNE3, CHID1, UGP2, DNAAF2, NDRG2, SLC15A1, WSB2, NDUFB3, CACYBP, TSTD1, ACAT1, RPL34, LIMS1, TRMU, AGO2, SLC35B2, PRDX5, ANP32A, NUDT1, SMYD2, MDK, PDHA1, CCDC47, RPS27L, SUB1, PSMD12, MEA1, JAGN1, CNBP, KRT81, BCL6, TMEM259, ELF3, SGCB, NGRN, TMEM147, CASC3, MT2A, KCNK6, AMD1, COTL1, TBCD, FAM3C, THAP11, PNPLA2, BRD3, ZNF644, METRN, RBX1, SIGIRR, RSRC1, NIPSNAP3A, TMEM248, DUS1L, RTL8C, VDAC2, USP14, LAMB3, GOT2, TMEM70, DAAM1, MXD4, ANGPTL4, TSR3, EEF2, KRTCAP2, LAMB2, NDUFA6, PLAAT3, GLS, DDHD2, RC3H1, MCTS1, EXOSC2, RDH11, UBE2L3, PSMD9, PPP1CA, UBE2G2, ROMO1, CRYAB, MVD, MPP7, TRA2B, SCNM1, PSME2, MT1F, PSMD2, JUP, SMIM15, STARD7, THUMPD3, OSTF1, KCTD5, THRAP3, ROCK1, ST3GAL1, CKS1B, RABEP1, TSPAN13, PNMA1, ACTB, GSTO1, FTL, PKP3, DECR1, ACTR3B, THEM6, HLA-B, SERPINH1, AP2M1, PBDC1, MCL1, LEPROT, WDR33, PHF20L1, DALRD3, RBM23, PLAUR, LTAP1, GTF3C6, PSMB4, CYSTM1, KLK6, SLC44A2, MTDH, ATP5F1A, BMPR1B, TMEM59, C8orf82, BECN1, NMB, ANKRD17, MSMO1, SRI, TUBB, BCL7C, COL11A1, UGCG, MRPS12, ENTPD6, HIF1A, ZNF106, SNF8, XBP1, TMEM176A, RPL23A, FAH, VKORC1, RPS6KB2, NDUFS5, TKT, C19orf53, FKBP10, ZNF691, QDPR, WRNIP1, SEC62, ACADVL, PLEKHF2, EFTUD2, INTS6, SLC7A8, HAGH, TUBE1, SUCLG1, KLHL21, GRINA, BLOC1S3, COL8A1, MESD, ZIC4, RNF126, LY6E, SELENOM, USP22, RPS10, EWSR1, FAM171A1, H1-0, REXO2, PSMB2, RPS10-NUDT3, RO60, YY1, CNPPD1, PFN1, BAG3, GEM, PSMB10, PRPSAP1, POGK, PFN2, ZKSCAN1, LGALS3, ELP5, PDZK1IP1, RABAC1, CCT3, NDRG4, AIF1L, WDR74, BSG, FUNDC1, FADS2, TLK1, MXRA8, MRPL27, CKB, EEF1A1, CSTB, RAB1A, MRPL16, SLC35B1, VIM, RFC2, NICOL1, HDHD5, ENOPH1, DDX5, TSPAN14, LTBP3, S100A14, GABRP, GTPBP4, COMMD10, COL9A3, PCBP1, ZNF207, MRPL51, GOLGA1, POLR2H, RET, RPS20, SEC13, SPG7, USP1, TMEM176B, ANXA6, CYRIB, SRP68, RRAGA, RPL13, ANP32E, HDAC1, POMGNT1, C17orf58, DGAT1, FKBP11, NPW, PDIA4, RIT1, NIPSNAP2, FBXL15, QTRT2, MAGED1, IFRD1, GHITM, ACADM, CALU, POP5, AAMP, GNB2, BAG4, ATXN10, HGS, SBDS, GALNT11, EMG1, UBC, IFI35, PTTG1IP, SRPRB, FAHD1, EIF3E, MRPL17, F11R, OSBPL2, DAPK3, CYBA, STUB1, ABHD11, STX16, KLHDC7B, RHOC, SZRD1, TF, YWHAH, RPL27, DNAJB6, ADPRS, TCF25, NOP10, PPIC, CTBP2, AP2S1, OSR2, SRP9, CLDN1, PCSK1N, NDUFA8, BICDL2, ENDOG, MSN, VCX, EMP3, TREM1, HSD17B10, NDUFB10, MPC2, HNRNPAB, PSME3, AHCYL1, MGST3, BTBD6, IP6K2, JUND, IFITM1, GNAI2, SCARB2, HSPH1, MALSU1, GAL, DHRS7, RAB42, GPS1, EDF1, HEXIM1, MUC16, AGR2, PCBD1, COMMD2, MPLKIP, MRPL36, FBXL6, MAP4K4, FZD9, PRPF40A, NTAN1, ANXA7, ATP5IF1, SLC75A1, TFF3, RHBDD3, DSG3, TEX30, DDIT3, UBXN4, NAPRT, JTB, WDR45, PRDX6, MANBAL, TOMM7, SCRN1, ZFTRAF1, HNRNPK, FIP1L1, PAPOLA, FARSA, ABHD14B, WDR45B, TRIM28, ATP6V1D, PPA1, SOX4, PRPF38B, NDUFA13, CBX6, RCN1, DEGS2, IFRD2, TP53I11, PRELID3B, CCDC74A, ABHD12, NCBP2, SMIM3, NDFIP1, GLRX3, CRABP1, GPN2, THOP1, GSTK1, NDUFB6, HGH1, PABPN1, P2RX4, DSTN, CNOT7, C3, TMUB1, CP, PEX2, PRKAR1A, LYPLA1, MRPL15, SLC38A2, TMEM203, ID4, ISG15, SRARP, RPL11, NDUFAF2, PRXL2A, SMC4, AXL, ACTG1, RBM17, LAMTOR1, POLRMT, AQP3, CTPS1, LYRM4, SDF2, HNRNPH3, ACTN4, SYT8, BEX3, PPP2CA, KLF5, EIF5A, MCRIP2, SEC31A, DLX5, FAM168B, PCM1, PTGES3, CALR, REEP4, NAT9, DPM3, SP1, ZNF638, UBE2L6, SEC16A, CYB5A, HAPLN3, RHEX, ADAM15, PPAT, RPL19, TUBA1B, NECTIN4, VCX3B, BNIP3, ACTG2, MRPL58, GOLGB1, CCDC12, FKBP4, FNDC3B, TIMM23, DOCK5, ZFAND5, LMAN1, CXCL2, FOLR1, ELOB, MAD2L1, PSMB7, PLOD3, GTF2I, MT-ND5, TNRC6B
Column: jci-134-164227-s199.xlsx-J55454_SS2-gene

Genes (973): MAGEA3, DUT, SEPTIN9, ANAPC11, CHRAC1, MDM4, SRARP, ISLR, CYC1, COX6C, TM9SF2, SLPI, MT-ND4L, HILPDA, CEBPD, MDH1, FARSA, BST2, RPSA2, HEXA, MYL12B, CXCL1, BHLHE40, NANS, MANBAL, NISCH, NACA, COPS5, TMEM54, SSU72, WDR6, TMED3, CAPS, PRSS8, HLA-B, ATP1B1, CX3CL1, KDELR1, MLF2, SMIM19, RUVBL2, LOX, ANXA9, STAP2, ATP5F1D, FOS, PGK1, KRT81, OGA, YWHAB, BIRC5, RAE1, CAVIN1, HLA-A, H2AJ, P4HTM, FUCA2, GTF3A, PGM1, KIF5B, DMKN, TIMM13, VDAC2, SNRPE, HNRNPAB, HSPB1, CCDC74A, UBE2S, POLR2K, DDX39A, PHB2, DYNC2I2, GNPTG, UBE2V2, ESRRG, GART, SERINC3, TM7SF3, SLC52A2, ENAH, ANPEP, FBXL6, RPL39, S100A6, CD164, ECM1, EIF3K, CDV3, SLC25A39, ARHGEF10L, DGCR6L, EFNA5, RAD23A, SDHD, ARSD, MDH2, NPDC1, POLR2L, COXFA4L2, CTHRC1, TP53BP2, PDLIM7, SPEG, SEC23B, YIF1B, ITM2C, STOM, CYB561, EPM2AIP1, APP, TMEM106C, ALDH2, SMIM14, DDX5, HACD3, BGN, ATP5MK, COX7A2L, MLPH, TFF1, CD63, ZNF706, KRT7, A2M, FBP1, PHF20L1, TFAP2A, BEX3, TMEM70, NME3, RABAC1, TMBIM6, SCP2, ARID1B, PTMS, LY6D, HAPLN1, TM4SF18, TSPYL1, SPR, ICMT, ITM2B, AGR3, FZD8, CENPX, GPX4, MIF, EIF3G, PODXL2, RNH1, MLST8, YIPF2, PHB1, NUTF2, PDK3, EPHB3, BCL3, STX6, DEGS2, S100A7, VGLL4, HDAC1, DNAJC3, IQGAP1, CD44, HNRNPM, LAMB2, TFDP1, RHOC, ACAN, AP2S1, CCT5, SOD2, ZG16B, EEF1D, NAA20, SLC38A2, AHNAK, NFIC, BUB3, BRK1, WNK1, SCGB3A1, IDH2, AURKAIP1, S100P, ZFP36, FN1, RTL8A, PKIB, KRT18, HSPA9, H2AZ1, TMSB4X, LTBP4, TMEM205, RPS4X, DSP, RCN3, FKBP11, MRPL15, ARPC2, KDELR3, APOD, IFITM1, TAF1D, STARD7, ATP6V1G1, REEP5, BLVRA, GUK1, RHOBTB3, TCEA3, NUCB1, KRT8, NPW, TRIM29, ASPH, HNRNPA2B1, HES1, INTS1, TRUB2, CACYBP, MRPL37, CAPN2, SRP72, PYURF, H2BC12, CAPZA1, SUMF1, PLPP5, KLK5, ALYREF, CDKN2A, GPNMB, PAM, PSMB4, SETD2, ALG3, ELN, SMPDL3B, SUCLA2, SOX10, TMEM63A, RPL5, CSNK1A1, BAD, IGFBP7, FAM228B, GNB1, AP2M1, SPARC, DAD1, NRP1, GNAS, SORBS2, CA8, COL8A1, ATG101, OCIAD2, RPS23, ARHGAP29, ATP5F1B, PLOD2, ECI1, NPY1R, SNAI2, LRP10, DCAF13, COBL, FAM107A, EMP3, PRELID3B, FTH1, PSMC3, EIF4A3, RPL8, GPT, PLXNA3, ACTN4, FGFR1, MT-CO2, KRT5, ATP5PB, PSMD2, ERG28, HNRNPC, TMSB15A, CYP27A1, ELP2, HMGN1, PRKAR1A, EMC2, ASS1, CD47, C1orf122, SERINC1, SDHC, PLEKHG1, TRAF5, SUMO3, LONP2, ACTR10, PEF1, RTL8C, RPL31, ATP6V0B, ARFIP2, GSTM3, SDCBP, IGFBP5, PDIA4, NHERF1, CA2, PTOV1, DGAT1, SCNM1, SQLE, SPAG16, DEGS1, NOTCH1, KIF22, MRPL24, CDC123, TK1, GSN, MGST1, IDH3B, SELENOF, ARPC3, CALM3, KHDC4, TMEM147, MPZL1, ZNF462, PRKDC, HSF1, PAFAH1B3, ABHD12, ACTA1, MRPS18B, COPE, MIA, RPN2, AKR7A2, MFAP2, OSR2, BOLA1, RPL14, DBNDD1, ANXA5, ARF3, TECR, DPAGT1, ERGIC3, BCL11A, PDXK, MMP7, CCDC85B, NES, LY6K, TIMM17B, H1-2, DHRS7, TOR1AIP2, TUBB4B, RBP1, CCN2, IMPA2, CDC20, IRF2BP2, CXCL3, ID2, IDI1, DDX41, MZB1, ISCU, IQGAP3, TMSB10, NUDT14, SDHB, GRWD1, SLC39A4, SKIC8, RAP2B, IFITM2, NR4A1, SPINT2, S100A11, STUB1, ADAMTS1, SCCPDH, C8orf82, SNRPB, TMEM141, UBA6, SIX3, BIK, ANTKMT, NUCB2, IGFBP2, EIF3H, CD24, TRAM1, FLAD1, XRCC6, COPZ1, MOXD1, CD9, PRELID1, PRPF31, SNCA, COL1A2, AUP1, DOCK5, INTS11, BUD23, PSMD8, PRRC2C, PUSL1, RPL10A, DHRS3, FKBP10, GSTP1, CXXC5, ZNHIT1, MRPS7, CMTM7, PTN, PADI2, LGMN, PTDSS1, SLC35B1, CCDC9B, RHBDD2, HSP90B1, TMX4, G3BP2, ACTG1, FLNB, RBPMS, RPL12, TCEA1, SMARCA5, ZNF117, RPL22L1, MAF1, DSG3, NDUFA11, TRIM2, PSMC5, SCD, ARL4C, OSTC, POGZ, CXADR, RUSC1, CYCS, GPAA1, CYRIB, IER3IP1, MYL12A, KPNA2, PSENEN, TNNT1, COPS4, TMEM230, SLC75A1, SDF4, MAL2, MUCL1, CLU, CTSZ, MRPL39, MARCKSL1, FBXO32, PLD3, MDFI, CXCR4, MCRIP2, TMED10, MT-CO1, KRT14, PPP2CA, H3-3B, MPC1, NDUFB4, IRAK1, CLDN3, SERPINA5, CREB3L4, MXRA8, ZNF124, EDF1, ID4, POTEE, MYDGF, ECH1, CYB5A, CEACAM6, MARCKS, ERRFI1, CALML5, ENOPH1, EFEMP1, CFAP298, MGP, C1GALT1, TMBIM4, NECTIN2, CRLF1, HSPH1, LSM4, C12orf57, FLNA, XBP1, TPD52L2, EML2, CAPN1, SERPINI1, AZGP1, TMEM59, FABP5, YWHAZ, PTX3, CLDN4, TMED2, ECI2, NDUFB7, NDUFB9, ARPC1B, KLK7, TRIOBP, CD59, KLF10, UCHL1, LPP, SERPINB6, GPR108, RPS27L, PTGES2, ALG5, LYPLA1, HGH1, B2M, GUCY1A1, PGP, EFR3A, TUBA1B, HMGB1, MRPL55, PLAU, RAB34, SLC25A37, FBLN5, NUBP2, COX4I1, S100A14, TSEN34, PLEKHA6, PLEKHB2, DNASE2, EIF6, IFITM3, PPP1CA, USP1, PYGL, CD82, DHCR24, IFI6, PAPOLA, ELANE, FRZB, RAD21, PRDX1, SLC39A6, PYGB, SNRPA1, PRDX3, MAGEA8, TRIM44, SERF2, RAB3D, CDC37, TSPAN4, SLC7A8, TTC39A, NUDCD2, SLC25A11, TXNDC9, ZWINT, CALB2, PPP2R1A, CTSC, EAF1, EIF4A2, CKB, LDHA, TCEAL9, RET, ECHS1, KDM5B, VAPA, BLVRB, NAXE, PRPF6, PABPC4, PLAUR, SOCS3, UFC1, CHMP1B, NDUFAF8, GJA1, BOP1, PRNP, CRYAB, COTL1, TINCR, PUF60, SYNGR2, TIMP1, FKBP4, NXT1, PPT1, S100A10, SDC2, TMED9, TPI1, YIPF6, ERP29, AZIN1, COL9A3, MRPL13, CNN3, AURKA, PYCARD, MT2A, TKT, MAGI1, CANX, HSPA2, ENO1, CRABP1, CYP24A1, GRSF1, TRIB1, G3BP1, CHPT1, PIGT, CHID1, ADRM1, USP22, PRSS21, MAGED2, NKTR, RCAN1, EID1, RBM8A, NOXA1, DYRK3, PSME2, COX8A, RTCB, EIF3CL, RPL30, KLF5, WDR54, YIF1A, FAHD2A, NHERF2, GATA3, MUC2, GFUS, PAICS, SLC35B2, MFGE8, HACL2, SAE1, TSPAN1, RAB22A, RPS7, MEAK7, AKR7A3, DDR2, TMEM263, DSC2, TMX2, NDUFA13, BTBD6, NDUFS2, ACTG2, NECTIN4, RRP7A, SPATS2L, CTSF, HMBOX1, SRSF9, TUBA1C, LPIN3, GABRP, CAMK2D, KRT16, SLC25A1, CST3, P4HB, LSP1, DERL1, ZKSCAN1, CCT2, PSMA6, CLIC3, LAPTM4B, CFL1, NQO2, MRPL12, ABRACL, CHKA, SUSD2, PLCD1, ARHGDIB, QPCT, PRDX5, ATP5F1A, STARD10, EIF3C, GABPB2, LYPD3, PSMA4, NUDT16L1, ANXA1, SERBP1, SSR2, RER1, CRABP2, SELENOT, SLC33A2, CPNE3, RPUSD3, BCAS4, SDC4, UCP2, MTDH, TMC6, YEATS2, SDR16C5, LAPTM4A, PHLDA3, C1orf56, PDHB, RPS18, IGFBP4, BAMBI, COL9A2, SLC44A2, BASP1, ATP5F1E, MT-ND2, COMP, AARD, TSG101, FBL, TMEM179B, SFRP1, BCAP31, COL11A2, FDFT1, SIGIRR, CPQ, OSER1, UQCRC1, ROPN1, SHARPIN, MSLN, HM13, TFCP2L1, NAPA, ELF3, ANKRD30A, PEX2, NGRN, SNORC, ELF5, TSPAN13, TIAL1, AAMP, COMT, EIF4G2, CLDN7, IP6K2, PPIC, PSME1, ADM, CYBA, PRMT1, SPCS2, NAPRT, PLBD1, SKA2, LAMTOR2, PIM3, RAB25, ARMCX6, FGFR4, SCGB2A2, CIAO2A, MAD2L2, SOX11, CTBP2, CRIP2, NAA10, AGR2, MYADM, ATF3, GADD45GIP1, GTF3C5, TIMM50, POLR2I, CFD, MEX3A, ZMIZ1, TGFBI, PSMB5, GGH, VPS28, RDH10, TUBA1A, ST3GAL1, DNAJC1, EMC3, CLDN10, MMADHC, ACTL8, BSPRY, C8orf33, EMC7, SH3BGRL, DLX5, OBSL1, TUFM, CCDC47, EMP2, SOX4, PPP2R5A, SPDEF, GID8, ESR1, CCDC6, C3, NFKBIZ, ELAPOR1, DBI, SUMO2, ATP1B3, CSRP1, ADK, SLC25A3, MTR, GSTA1, RAB31, SDC1, CAVIN3, RTF2, VDAC3, APMAP, PCNA, LPL, BMPR1B, S100A2, GRB2, LYPLAL1, ATP6AP1, RPL24, TMEM165, SKP1, IER5, COMMD5, LSR, SIVA1, CHI3L1, ISG15, PEBP1, CPSF1, HMGN2, SEC13, MCCC1, GSDMD, HSPA4L, PFKL, UQCRFS1, ISYNA1, FCGRT, NDUFA9, MACROH2A1, ADAR, TAF2, NDUFA10, CASK, DSG1, CXCL2, CLPP, AP1M2, MDK, NDUFA1, GUSB, UAP1, KRT15, SLC16A3, DRAP1, EXOSC4, STAT3, MTSS1, CRIP1, P4HA1, GLO1, MT-ND4, DYNLT1, SAT1, SCRG1, AGPAT2, SLC38A1, PHPT1, SQSTM1, PGBD5, HLA-C, TMEM219, ETFA, ITPA, GPS1, YBX3, THBS1, NUPR1, RAN, ALDH3A2, CCT8, PRKX, PCMT1, GLB1, DCXR, TSPAN3, F12, LMAN2, RIT1, YWHAE, RACK1, PAXX, MORF4L1, ZBTB20, THEM6, PPP1CB, TFF3, ALDOA, MT-ND1, CCND3, OAT, HMG20B, HEY2, TMCO1, COQ2, QSOX1, FBLN2, PCBP4, DARS2, SPHK1, KRT19, SYNGR1, PWWP3A, CREG1, MAD2L1, SLC39A11, RERG, MFAP1, ARRDC1, CCN1
Column: jci-134-164227-s199.xlsx-H5471_SS2-gene

Paper: PMC11364385 (part 6 of 11)
